Paper: PMC10636027
Gene lists read by software from the paper's tables and supplementary files (Rummagene). Names were converted to human gene symbols, whatever the organism studied; row order is not kept.

Column: 13105_2023_976_MOESM2_ESM.xlsx-Suppl_1-Gene_symbol
Caption: (XLSX 416 kb)
Genes (417): SETDB2 KDM1B LAS1L CHD2 JAK2 SMARCA4 RING1 SETD3 SAP25 ARID1B SUDS3 KMT5B PRDM2 ARID4A CBX3 TOP2A NAA60 ENY2 PRKAB1 ATAD2B BRD9 SMARCA5 KDM3A SNAI2 GATAD1 PARP16 USP17L2 JADE1 SMYD3 NCOA2 RIOX1 KDM5A RNF40 CHD8 ORC3 DIDO1 RRP8 BRWD1 MTA2 BAZ2A PCGF1 UFL1 MIER1 EYA1 CBX1 MEAF6 SMARCD1 EP300 CUL4B KDM5B CARM1 ATAD2 JADE2 NAA50 DNAJC2 HDAC8 PRDM5 ASH1L BRPF1 KAT5 ZMYND8 TRIM24 SAP30L DAPK3 BIRC5 TET3 UHRF1 SUZ12 RUVBL2 PPARGC1A ATRX PRDM9 PRMT5 PCGF5 HDAC10 MBD5 EYA2 SIRT2 CLOCK MBD4 MTERF1 TLK1 PRKCB CDYL2 ZCWPW2 KDM3B CHTOP YEATS4 KDM7A PARP14 HDAC3 DDB1 NSD1 TRIP12 RAG2 SETMAR BAZ1B SP140 SMARCA2 KDM6A SIRT7 RSF1 ZBTB38 ORC4 EYA4 EYA3 POGZ MBD1 NAP1L4 KAT6A KMT5C RIOX2 PHF2 HIRIP3 UTY JMJD6 KAT14 MYSM1 SUV39H1 SETD7 PAX6 EPC1 MLLT3 PAK2 AURKB CECR2 PRDM6 DTX3L ELP4 MORC1 KAT6B KMT2C EED ASXL1 SETD1B KMT2D CIRSR SIRT3 JARID2 HR TRIM27 KDM5D NCOA6 PCGF6 PHF14 ASXL3 ORC5 ZCWPW1 CHD1 HDAC5 ATF2 DNMT3L ORC1 SPIN1 BMI1 PELP1 YEATS2 USP44 BRMS1L PHIP SMYD4 JADE3 BRWD3 PCGF2 SGF29 NAP1L2 SP100 EHMT1 RPS6KA3 UBE2A ASH2L PADI1 CBX6 DPF1 RPS6KA5 PHF13 DNMT3A CXXC5 TSSK6 PKN1 BPTF SUV39H2 NIPBL PBRM1 EID2B MPHOSPH8 L3MBTL1 PRKAG2 OGT KDM2B BRD4 DMAP1 SPIN4 EID2 SMYD2 KDM4E YWHAZ MDC1 CBX5 KMT2A HIF1AN JDP2 UBE2I DNMT1 PHF19 KDM2A SMARCA1 TRIM33 ING5 L3MBTL3 KAT7 MSL3 PRKAG1 HDGFL2 SPIN3 SAP18 BAHD1 HDAC6 MAPKAPK3 HDAC7 UBE2N TP53BP1 BRD3 SENP1 TET1 CXXC4 PARP10 CUL4A RYBP SIRT6 LBR PRKAG3 EZH1 FBXL19 MSL2 UBTF BRD2 MST1 CBX7 BRPF3 HDAC2 SPIN2B GATAD2A PBK PRKAB2 GATAD2B RNF8 ACTR8 PHF20L1 CHD4 SETD1A ING3 USP8 MBD3 ASXL2 BCOR ATXN7L3 UCHL5 SIRT5 RLIM USP7 DCAF1 MEN1 UIMC1 L3MBTL2 PADI4 PHF1 SFMBT1 DPF3 PRDM7 PAGR1 RNF2 ING2 BAZ1A RPS6KA4 TAF1L ZFP57 SIRT1 BRDT PRMT2 TDRD3 DPY30 SETD6 BRD1 PHF6 HDAC9 EZH2 ARRB1 DPF2 UBR5 MBD6 HDAC4 TGM2 CHD3 USP21 KMT2B CBX2 PHF20 NSD2 BAZ2B TET2 MORC3 MIER2 ZMYND11 UFSP2 ELP5 CBX8 TAF1 SETD4 BUB1 ORC2 UBE2B EHMT2 KMT2E PWWP2B KDM4C TRIM28 AURKA ELP6 WDR5 GTF3C4 STK4 NCOA1 KDM6B MBTD1 JMJD1C DZIP3 HDAC11 ZC3HAV1 SMYD5 TRIM66 ING4 DNMT3B DEK CHD5 LRWD1 SPIN2A LEO1 CIITA SFMBT2 PRMT8 MORC4 NSD3 KDM8 HASPIN KAT8 KDM1A PRMT6 PHF8 KAT2B USP22 SETD5 SAP30 CDYL UBR2 AEBP2 CDY1 NEK6 DNTTIP2 CSNK2A1 SETDB1 KDM4D KAT2A PRMT7 ZZZ3 PRDM16 PDP1 RNF20 CXXC1 SAP130 PARP1 SMYD1 KDM4A RAG1 WAC HAT1 CREBBP MBD2 PRMT3 PYGO2 SETD2 ZBTB33 ZMYM3 TADA2A BRD7 AIRE HDAC1 DOT1L NCOA3 PRDM8 RNF168 USP15 SUPT6H CBX4 MORF4L2 PRMT1 CUL3 NCOR1 BCORL1 KDM5C MLLT10 PRMT9 USP49 HMGB1 GLYR1 PYGO1 PADI2 KMT5A KDM4B MSH6 USP16 SKP1 ZBTB4 MECP2 MECOM EID1 ING1

Column: 13105_2023_976_MOESM2_ESM.xlsx-Suppl_2-Gene_symbol
Caption: (XLSX 416 kb)
Genes (135): QTRT2 NUDT17 METTL16 NUDT8 NOP2 FBL BCDIN3D TRUB2 METTL8 NUDT15 RPUSD3 CDKAL1 PUS10 GON7 NSUN4 HENMT1 TRMT5 ALKBH3 METTL4 NFS1 METTL2B PRRC2A RBMX TRIT1 TYW2 NSUN2 PCIF1 URM1 ELAVL1 YTHDC2 TRMT1 ZCCHC4 DUS2 APOBEC2 MRM1 MEPCE LAGE3 LARP7 RNMT DCP2 DCPS ALKBH8 NUDT2 METTL14 WDR4 PUS7 TRMT61A TRDMT1 CMTR2 MRM2 RPUSD4 TRMT112 ALKBH4 DXO TRUB1 THUMPD1 YTHDC1 APOBEC1 NUDT7 TRMT10B FTO NSUN6 BUD23 A1CF MOCS3 IGF2BP3 NSUN5 ADAT3 YTHDF2 TRMT2B FMR1 METTL1 TRMT9B CTU1 ALKBH5 NUDT19 PUS7L DIMT1 DKC1 PUS1 CDK5RAP1 SYNCRIP METTL6 METTL5 TYW5 METTL3 OSGEP HNRNPA2B1 TRMT61B TRMT10A ELP3 EMG1 YTHDF1 QTRT1 IGFBP1 MOV10 VIRMA NSUN3 TRMT6 NSUN7 TRMU ALKBH1 APOBEC3A RBM15 CMTR1 ADARB1 PUS3 TRMT10C TFB1M CBLL1 RBM15B HNRNPC NPM1 TRMO NAT10 WTAP ALYREF APOBEC3G NUDT1 METTL15 MRM3 ADAT2 IGFBP2 YTHDF3 TRMT2A TGS1 IGF2BP1 ADAR IGF2BP2 IGFBP3 YBX1 FTSJ1 THG1L TCOF1 ZC3H13

Column: 13105_2023_976_MOESM2_ESM.xlsx-Suppl_3-Gene
Caption: (XLSX 416 kb)
Genes (275): NUDT3 YTHDC2 RBM15B SETD1B BRPF1 SP140 MBD1 SUV39H1 MBD6 HDAC3 TET1 ORC5 EED PRMT6 ATF2 PUS7L RPUSD4 KDM4C MRM3 NFS1 TRMT6 HDAC2 TRMT5 ORC3 SIRT7 L3MBTL1 WDR4 NSUN5 CBX6 KAT8 FTSJ1 PCIF1 ALKBH4 ALKBH3 CLOCK NSUN2 CBX7 HENMT1 TET3 SETMAR HDAC1 SIRT5 BRD9 TRMT61A SMYD5 PRMT5 ALKBH8 TRMT11 HDAC7 ELAVL1 ATAD2 NSUN7 CDYL EZH2 QTRT1 PRRC2A SETD1A KDM6B ORC2 RPUSD3 PHF2 BRD1 TRIM28 TRMT61B TRMO CARM1 NUDT12 ORC4 IGF2BP2 PHF13 THUMPD1 CDKAL1 SIRT1 HIF1AN TRIM33 KDM7A EHMT1 SIRT3 METTL15 KDM5B EHMT2 MEAF6 TCOF1 ZBTB4 YTHDF3 ING2 SMYD3 ADAT2 MOCS3 HDAC8 CBX3 TRMT1 MECOM PUS10 KAT7 QTRT2 ADARB1 NUDT19 EMG1 ALKBH5 TRMT9B GON7 RBMX DPF3 NCOA3 SYNCRIP KAT5 CBX4 LAGE3 ORC1 NUDT16 DNMT3B RIOX1 TRUB1 DIMT1 NUDT7 HDAC9 DOT1L PUS3 MEPCE NSD3 NSUN4 FTO NUDT1 TRIM24 PRMT7 RNMT JARID2 KDM4B KMT5B HDAC4 SETD6 HDAC11 ZBTB38 PUS1 KDM3A METTL1 PRMT3 IGF2BP3 ELP3 ING5 CECR2 CDYL2 ZBTB33 NAT10 KAT2B PHF19 TRDMT1 SPIN1 GTF3C4 MBD3 UBTF ZCCHC4 SUV39H2 CMTR2 DPF2 MOV10 SMARCA4 MRM1 ING4 NUDT8 TFB1M TRUB2 SETD3 CBLL1 KDM1A SETDB1 TDRD3 BRPF3 NUDT15 METTL2B ING1 JMJD6 TRMT10A MLLT3 HDAC5 SUZ12 METTL4 TRMT2B YTHDF1 PRDM2 DNMT1 NUDT2 PRMT1 TGS1 TRMU METTL14 METTL6 HAT1 KAT2A LARP7 SIRT2 WDR5 CBX2 DCPS KAT14 MBD2 BRWD3 UHRF1 METTL16 NSD2 ALYREF CDK5RAP1 MSL3 DUS2 ZMYND8 LRWD1 BUD23 MTERF1 ASH2L KDM2B RBM15 PRMT9 OSGEP LBR THG1L SMYD2 SIRT6 URM1 NCOA1 SETDB2 KDM1B TRMT2A DXO KMT5A YTHDF2 CBX5 TRMT10C BRD3 TYW5 PRMT2 KDM3B NUDT17 PHF1 CHD3 METTL3 RIOX2 PUS7 NSUN3 MBD4 CTU1 KMT2B METTL5 SFMBT1 ING3 FBL PHF8 BCDIN3D KMT5C ATAD2B TRIM66 TRMT10B SGF29 MECP2 KDM8 CMTR1 TRMT112 DKC1 DIDO1 DCP2 TP53BP1 METTL8 EZH1 ALKBH1 APOBEC3G CBX1 DNMT3A TYW2 PADI4 TRIT1 IGF2BP1 WTAP ZMYND11 KDM4A BRD7

Column: 13105_2023_976_MOESM2_ESM.xlsx-Suppl_8-Gene_Symbol
Caption: (XLSX 416 kb)
Genes (89): SDHC PCK2 IDH3G MDH1 PDHA2 ACSM2A ACSS3 GART AACS PDK1 ACSM1 DHFR MDH2 FOLH1 ACSS2 PCK1 MTHFR SDHB ATIC AHCYL2 DLST IREB2 IDH2 OGDHL SHMT1 BHMT ACSL3 CHDH ACSBG1 OGDH CS ACSL1 ALDH1L1 MTR PDK3 SUCLG1 MTHFD2 CLYBL IDH3B IDH3A MTHFS ACSL4 SLC27A2 PDHA1 SLC27A4 IDH1 ACO2 TCN2 ACSM4 SLC27A3 MTRR SUCLG2 TYMS ACLY GNMT PDK2 PC FH ACSBG2 MAT2A MAT2B ACSL6 ACSM5 PDHB DLD GLRX SDHA MAT1A SLC27A1 SUCLA2 PDK4 MTFMT MDH1B FTCD CBS AMT MTHFD1 ACSM3 ACSM6 ACSM2B ACSF2 ACO1 ACSL5 DLAT ACSS1 SDHD AHCY MTHFD1L SHMT2
